Paper: PMC10337138
Gene lists read by software from the paper's tables and supplementary files (Rummagene). Names were converted to human gene symbols, whatever the organism studied; row order is not kept.

Column: 40478_2023_1614_MOESM1_ESM.pdf-1-Target
Caption: intracellular staining. All antibodies used for flow cytometric analysis are listed in Additional file **1**  Additional file 1: Supplementary methods, tables, and figures
Genes (15): CD19, SELL, PTPRC, CD86, MRC1, CD27, TNF, IL10, CD93, SDC1, FCER2, CD44, CD4, FOXP3, IL17A

Column: 40478_2023_1614_MOESM2_ESM.xlsx-7a-Unnamed_1
Caption: Statistical analyses were performed and graphs generated using GraphPad Prism version 8.**2**  Additional file 2: Underlying data for all figures and tables
Genes (232): GRK4, DYRK1A, TSSK3, DYRK1B, LATS2, GRK3, IRAK1, PRKD2, PLK2, BMX, CILK1, MYO3A, PDK2, TBK1, NEK8, DYRK3, DDR2, CLK4, PBK, EPHA6, HIPK3, DDR1, NUAK2, CAMKK2, TEC, PRKX, PRKD3, PINK1, DAPK3, STK17A, PKN1, SGK1, MASTL, DAPK1, FLT4, CLK3, RAF1, ROS1, MARK4, MAP3K11, TNK1, STK17B, MYLK3, AXL, GRK5, PAK3, CDK18, FAM20C, EEF2K, FRK, EPHA5, PDGFRA, PTK2B, MARK1, STK33, ABL2, TYRO3, FGFR4, HIPK2, SRPK2, PAK2, PIM2, HIPK1, PDK1, MELK, MAP3K14, TSSK6, MARK3, EPHB2, AKT3, LIMK1, EPHA8, NEK11, SGK3, LTK, LIMK2, NEK7, MAP3K5, NEK4, MATK, FGFR3, NLK, FGFR2, PRKG2, ULK1, LRRK2, CAMKK1, TSSK1B, MAP3K8, PTK2, MYLK4, KSR2, KSR1, MYLK2, EPHA2, MKNK1, EPHB1, BUB1, MAP3K7, TAOK1, PKN2, FES, ULK3, CAMK2B, NIM1K, PLK1, MAP3K12, FLT1, MAP3K1, TSSK2, PASK, SLK, TXK, KDR, PLK3, ULK2, EPHA1, PAK1, ZAP70, EPHB4, MAP3K2, NEK5, ROCK2, NEK9, FLT3, PKN3, NEK1, NTRK1, MYO3B, MAP3K19, EPHA4, GSK3A, PLK4, SIK3, MAP3K10, BRSK2, GRK2, PAK6, PRKACB, IRAK4, SNRK, CLK2, NUAK1, MET, EPHB3, AKT1, TRPM7, LCK, MAP3K21, BRSK1, CAMK2G, ERN2, TTK, BTK, PHKG2, CAMK2A, CAMK2D, RIPK2, AKT2, ABL1, MKNK2, MARK2, PRKACG, MINK1, CLK1, PAK4, PIM3, SYK, TTBK2, IGF1R, DAPK2, PDGFRB, TTBK1, MAP3K3, MAP3K9, GRK6, MUSK, INSRR, AAK1, HIPK4, NEK2, PRKACA, PIM1, KIT, ERN1, GSK3B, HASPIN, SRC, CAMK1D, SGK2, PRKG1, LATS1, PRKD1, FGR, CDK7, GRK1, GAK, TAOK3, EPHA7, BLK, ALK, ROCK1, MAK, TESK2, PHKG1, EPHA3, CSK, STK38L, PAK5, DYRK2, GRK7, CDK14, TNIK, NEK6, FER, SRMS, TAOK2, CAMK4, CDK17, FGFR1, CAMK1G, NEK3, RET, DYRK4, MAP3K13, SIK2, RIPK1, INSR, ITK, HCK, SIK1, EGFR

Column: 40478_2023_1614_MOESM2_ESM.xlsx-7b-Unnamed_1
Caption: Statistical analyses were performed and graphs generated using GraphPad Prism version 8.**2**  Additional file 2: Underlying data for all figures and tables
Genes (233): PDK1, CAMKK2, LCK, SIK1, MINK1, CAMK2D, PAK4, KIT, ALK, ROS1, MYLK4, GSK3B, FGFR2, PKN1, EPHA1, AKT1, LIMK1, SRPK2, LRRK2, PRKG2, HCK, SIK2, STK33, CAMK4, STK38L, EPHA3, NEK8, GAK, MET, BUB1, PDGFRA, RAF1, PRKX, HIPK2, PDK2, FGFR4, TNIK, TAOK3, TXK, PAK2, SYK, BRSK2, CAMK2G, PIM2, TSSK2, TSSK6, EPHB4, FAM20C, CAMK2A, MELK, PAK3, LIMK2, RIPK1, EPHB2, FGR, PRKACG, NEK2, MATK, NEK6, TBK1, PRKD1, GRK7, KDR, MAP3K9, LATS1, MAP3K21, IRAK4, EPHB1, FLT1, MYLK3, MAP3K14, FGFR3, PLK1, PHKG2, TAOK2, MAP3K7, DYRK1A, GRK3, MAP3K11, BRSK1, PAK6, SRC, PKN3, BMX, CILK1, KSR2, HIPK4, INSRR, EPHA4, ULK2, NEK11, ERN2, MARK2, MARK4, FER, CAMKK1, IRAK1, MAK, EEF2K, FLT3, SGK3, TTBK2, KSR1, NIM1K, PTK2, EPHA5, PRKD2, DAPK2, AKT2, FGFR1, TESK2, PRKACA, TNK1, CAMK1G, STK17A, CDK18, PRKD3, PIM3, MKNK1, ABL1, MAP3K12, ULK3, SIK3, NUAK2, GSK3A, DYRK3, TSSK3, PHKG1, NLK, PLK2, PBK, ULK1, PAK1, CSK, MAP3K3, IGF1R, RIPK2, PLK4, SNRK, MKNK2, FRK, FLT4, PAK5, DDR2, SGK1, PRKG1, PLK3, TSSK1B, FES, NEK5, MAP3K5, GRK1, CDK7, PASK, AXL, NEK3, STK17B, LTK, PIM1, HIPK3, MYO3A, INSR, CDK17, AKT3, CAMK1D, CLK4, NUAK1, ERN1, MAP3K2, DYRK4, TAOK1, AAK1, NEK7, BLK, MAP3K13, TTBK1, TYRO3, MARK3, EPHA2, MAP3K8, ROCK2, LATS2, SLK, MASTL, NEK1, GRK4, MYO3B, BTK, SRMS, CLK1, RET, EPHA7, GRK6, CLK2, DAPK1, NEK4, EPHA6, MUSK, DYRK2, EPHA8, ITK, MAP3K1, PRKACB, SGK2, CAMK2B, GRK2, ROCK1, MAP3K10, NTRK1, DAPK3, PTK6, ZAP70, PDGFRB, CLK3, CDK14, ABL2, NEK9, EGFR, TRPM7, HASPIN, MYLK2, EPHB3, PTK2B, TTK, MARK1, GRK5, DDR1, MAP3K19, DYRK1B, PKN2, PINK1, HIPK1, TEC
